Paper: PMC10028108
Source: Rummagene, which extracts columns of genes from supplementary tables. Genes are given as human symbols even where the study used another organism, and not in the table's order.

Column: CAM4-12-5312.nxml--Unnamed_0; CAM4-12-5312.nxml--Chi_square_test
Caption: 0.0328 were independent factors associated with the presence of cervical lymph node metastasis (Table **4**)  Association of risk factors with cervical lymph node metastasis based on the results of the HS histogram analysis. Risk factor is cervical lymph node metastasisUnivariate analysisOddsNRP1NRP2CCR7VEGFCVEGFDSEMA3E(T1 + T2) / (T3 + T4)
Genes (6): VEGFC, SEMA3E, VEGFD, NRP2, CCR7, NRP1
